Paper: PMC11176808
Gene lists read by software from the paper's tables and supplementary files (Rummagene). Names were converted to human gene symbols, whatever the organism studied; row order is not kept.

Column: mmc2.xlsx-proteinGroups-Gene_names
Genes (1076): COL5A2 TTLL12 ARHGEF18 FLNC PGAM1 SRSF3 MYDGF CD55 SKIC3 CTSB WNT5A NOP56 MAN2A1 CNP RPS3 NDUFA9 APOOL SYNGAP1 CLTC TTN TBL2 OXSR1 SLC25A4 RAB6C ABCB6 RPL11 HNRNPA2B1 NRM PSMA4 MXRA5 PTTG1IP DDX1 CXCL12 COLGALT1 RPS6 TMED9 GSTP1 NPTN RPS8 USO1 PSMD6 RPL8 PSMC3 GALK1 RTCA SRSF7 PLOD1 COX6B1 CAT RARS1 NDUFS4 ABHD10 POFUT1 HACD3 NAP1L1 MYO1E GBE1 HSPG2 RPL21 PDIA3 RDH14 CDCP1 PDLIM7 ABCF1 PSMA1 NAMPT LPCAT3 CDIPT GSR PSMD12 TMEM109 ARHGAP1 VPS26A CS TRAP1 ATP5MK COL4A5 SCARB1 RPS14 HADHB TECR RPL38 DEGS1 RPL23 NDUFV2 SRM SERPINB12 UBE2M ITGAV TSPAN14 RPL35 RBM39 RPL12 LUM P4HB TMEM256 PFKP COPB2 CAPN1 NDUFB7 PSMD1 CKB SNRPD1 PSMB2 PSMC6 HSP90B1 PCK2 SCFD1 CALR TRA2B ATP5F1A GLG1 GPI NFASC SEC61A1 FLNB RPL27A EIF2S1 EIF3L MME NDUFB10 PANK4 PRSS3 XPO7 COPB1 CD276 VWA1 APMAP DCN SDHC CPNE3 PDCD6IP NSF PDHX ALG1 COXFA4 PFN1 SPNS1 PRKCD FAH TM9SF4 ERO1A PHGDH WASHC5 MYO1C CTHRC1 MYOF ABCC4 NTM ITGA2 SLC44A1 AHNAK LARS1 PLP1 MIF GPX8 COL14A1 CACNA2D1 LAMB1 CNTNAP1 NAGK FLII RPL24 SSRP1 NT5E HLA-C AP2B1 F11R SPTAN1 AGPAT4 IARS1 ROMO1 ASCC3 CORO1C PKP1 RPL9 FBN1 ADD1 GRPEL1 THSD4 TMEM43 GHITM ICAM1 ABCE1 RPL35A SEC63 FHL2 PLPP1 SUPT16H RPN1 LPGAT1 PAFAH1B2 TUFM GALNT2 SFPQ ACTR1A NCSTN MVP NIPSNAP2 TAPBP MYH14 ATP13A1 SLC25A24 CAMK2B INA TIMP1 VDAC1 ATP6V1A LSAMP PTPN1 LAMA1 RPL6 PFKM FNDC3A EIF4A1 MPDU1 DPM1 TAGLN2 FBLN2 VAPA CYB5B EEF1D NARS1 CAPN2 H1-0 PTX3 DHCR7 YWHAZ DHRSX MELTF COL1A1 ANXA6 SRP68 RAB18 MT-CO2 PNPLA6 UCHL1 NDUFB4 TMED2 ATP6V0A1 VPS16 IDH1 SACM1L ABLIM3 AARS1 DNPEP IGF2R CDC37 FBN2 CHPF SYN1 AP1S1 SPCS3 GNAZ COL10A1 CCT7 MT-ND5 DPT STIM1 LAMA2 M6PR ARPC1A NUP205 OCIAD2 RAB34 HNRNPD ASPN DDB1 JUP PGRMC2 MYH10 RPS20 SEC22B S100A8 TM7SF2 CA9 NIPSNAP1 ESYT2 RPL10A NUP93 NDUFA10 RPL7A CNTN1 EML2 COX5A RPS4X RPL18 PDIA6 ATP5PB RANBP2 HSD11B1 SAMM50 HLA-A PAPSS2 TF CAMK2D SCARB2 HABP2 TM9SF3 TARDBP ARF6 TIMM22 COPS2 RPL30 SERPINB6 MBOAT7 USP29 TMEM33 PDLIM5 COX7A2 RER1 DNA2 GNAI1 NDUFS8 CAV1 GSTK1 RPN2 CYC1 VWF GRHPR EFEMP1 ZNF107 ALG5 CYCS TNC NDRG1 DLAT GDF15 FGF2 NDUFS1 MT-ND1 CAVIN1 SELENOI YWHAE SF3B1 NDUFV1 BRD2 PYCR1 ALB IPO4 MGST1 SLC12A9 BGN AP3B1 RPS13 NDUFB3 GFUS SFXN3 PCBP1 LMNA ABHD12 EIF3A VDAC2 TMTC3 STRA6 CAV2 MYO6 SBDS SURF4 TPM3 BSG DNAJC5 RALA RAB35 ERG28 TRPV2 SLC39A7 EPRS1 FLOT1 IGFBP7 ATP5PO ESYT1 HYOU1 SEC11A MON2 RPL22 ECPAS NNT LTF VTN PSMD5 OAT FKBP11 PRR14L NID2 RPL17 MTCH2 TMED4 PFN2 ATP1A1 LPCAT1 TMX1 PHKB SORD RAB1B CUL3 RPS2 IDH2 PAICS NDUFS2 CFL1 ABCD3 GULP1 ARL1 RPL7 MT-ND4 PSMA3 MFAP2 NOP58 HNRNPH3 RPL4 NDUFB9 RPL37A ARPC3 ROBO2 CAPZA2 CTSD MYADM TSPO OSBPL8 HK2 RFT1 PRDX3 SHMT2 TMED5 APOE RHOG PLOD2 NPEPPS COXFA4L2 B3GAT3 MT-CYB CD44 PIGS IDH3B HUWE1 CD274 COPG2 STT3B ALG2 UGGT1 PHB1 GIGYF2 QSOX1 RDH11 GAPDH SPTBN2 CSE1L PIGK P4HA2 LSS NSDHL AP3D1 ITGB3 FBLN1 SLC3A2 RPS12 LIN7B PEX11B ATP1B3 IARS2 BCAP31 SLC1A2 PIEZO1 TRIM23 SLC2A1 ARF4 PLSCR1 CCT5 GLUL SERPINB1 MYCBP2 C1QTNF3 ALDOC ANO6 TMEM11 DNAJA3 SERPINE1 LRPPRC HSD17B4 P3H1 PDGFC NOP9 UGGT2 CERS2 TMED1 HSD17B12 UBA1 KRT6A DNAJC11 HNRNPL CSNK2B ERAP1 GOT2 LAMC1 SRPRB MAGT1 IFIT2 AP2A2 AP1G1 EBP TLN1 COL18A1 DCD PRXL2A STOM FAP CALD1 GANAB PLOD3 TMEM50A COL15A1 ACSL3 NANS EEF1G AGL FAF2 ATP1A3 SLC16A3 CD151 ATP2A2 FARP1 PRPF8 ECHS1 SORT1 SERPINE2 AIFM1 UQCR10 TMT1A SRPRA P4HA1 OTULINL TMEM205 ARG2 P3H3 ATL3 PDHB FBXO7 RPL5 PRKDC RAB7A F13A1 COL5A1 GPD2 HNRNPUL2 TUBA1C ALG12 CAMK2A VTA1 PLEKHA2 TBC1D9B MFAP5 RPL3 MTHFD1 UBR4 ANGPTL4 SEC24A TUBA4A CDC42BPB PLAT IKBIP STOML2 NDUFS3 ITGA3 OCIAD1 CYFIP1 ILF2 NUCLEOLIN VCL VIM ARCN1 SLC33A1 USP9Y PSMA2 DRG1 PLD3 FBXO2 PTGES3 GMPPB B2M TAGLN PRDX1 GNG7 NDUFB11 NT5DC2 LDHA ALDOA RPL13A LTBP1 CD81 LIMS1 SCAMP4 ARPC2 PGD ELAVL1 PRMT1 NIBAN2 TGFBR1 ACO2 PLP2 AP2A1 LMAN2 RNPEP LOXL2 SEPTIN7 COL1A2 PDIA5 QPCTL RSL1D1 FKBP8 AGRN RPL19 MACROH2A1 SSR1 BLVRA COX17 CCN2 OPA1 COL4A6 FTL PLAUR PCYOX1L PRELP AFG3L2 CALHM5 CANX MDH2 CCT6A TMBIM1 GCN1 KPNB1 MICAL2 STIP1 COPA FBXO22 IGLL5 PDE6A NDUFB8 CLIC1 TPBG ERCC2 CD9 CAPZA1 SLC30A7 BCKDHB TMEM126A UPF1 RAB14 RAN WASHC4 RPL23A UFL1 FN1 LOX POFUT2 DDX17 SKIC2 DERL1 RAB5C DHX15 HADHA COL6A3 DYNC1H1 GSTO1 HACL2 BSN GNG12 ANPEP IDH3A PCYOX1 LMF2 SPPL2A PTGES PEBP1 TMX2 PRDX6 SEPTIN11 HTRA3 RUVBL1 TUBB6 ACTR3 PLPP3 SCYL1 TRAM1 ELMOD2 COL4A2 COTL1 YIF1A CTPS1 FKBP10 CLPTM1 SYNGR2 DSC1 DPY19L1 SPCS1 ARL8A ACO1 TFRC DHRS7 CDC42 PRAF2 PGRMC1 TM9SF2 KPRP NDUFA7 NPC1 ANXA4 RPS17 LAMP1 UQCRC1 LRP1 COL21A1 NNMT GMPPA EGFL7 CTSA COL6A2 ACTN1 KRTCAP2 RPS15A MGST3 RPS24 SLC25A13 SERINC1 HSPH1 RPL26L1 PISD SYPL1 DLD NDUFB6 ZMPSTE24 SLC6A8 ACSL1 MICOS10 CRTAP VAC14 G6PD TGFBI LMNB2 ANKRD34C PXDN ITGB6 VPS26C PTBP1 CCT8 ANXA11 LRRC59 PLTP LASP1 XRCC5 RNF213 RPL32 ITGA5 AGPAT5 ANKS1B LYZ DRG2 HP1BP3 CCT4 MT-ATP6 CD47 CALML5 SNRPD2 ALOX5AP SERPINH1 MTDH PTRH2 ASPH ALDH3A2 ACOT9 RPL26 RPS25 DPAGT1 SEC62 SRP72 PARL ETF1 PRDX2 RPL36 SERPINA7 ADAMTSL4 NEFM KATNAL2 TMEM167A GLB1 FABP5 RPL27 TKT VKORC1 FAM162A RPS9 SEC61B SSBP1 IQGAP1 RACK1 INF2 NT5C2 SPON2 SEC24C MTHFD1L EIF2S2 DNAJC13 LGALS3 HIGD1A HM13 SNRNP200 LEPROT TUBB YWHAG CAD SMCHD1 AOC1 RPL14 TMEM65 CEPT1 ARL6IP1 DSG1 PRPSAP2 RAB10 DSTN NDUFA13 HSPA9 DNM1L MTOR CD46 MMS19 SLC35B2 DPYSL2 ATP5MF BAX AHCY ACACA SNAP23 HLA-B SLC1A3 FARSB NDUFA8 CYB5R3 TOP1 TGM3 HRNR CCT2 ATP6V1E1 ARL8B UQCRH PSMA6 ATP5F1C ITGA1 LGALS1 RNH1 PARP4 CILP CCAR2 ERGIC1 ACADVL ITGB1 SDHA CTNND1 EHD2 XPOT BST2 NONO PDK3 FASN SSR4 MMP23B DNMT1 SLC75A1 ACOT7 GNAI2 ACTN4 HDLBP LPCAT2 WNT5B FLG2 COL6A1 POR RAC2 COL12A1 DNASE1L1 NDUFS7 TMED7 DSP TNPO1 SLC25A3 MAPK15 CLIC4 RPL31 HNRNPR MIMS1 MAMDC2 HNRNPU COL3A1 FBN3 GNB1 GYS1 DARS1 RPS16 NUP133 AP3M1 PPIB COX20 SNX8 SLC25A1 PSMB5 SEC31A CAMK2G PFKL CYB5R1 MAP6 AGPAT1 SCO1 FBL CXCL13 PSMD2 DLST SLC16A1 LRRC17 GSN APRT DLG4 ANXA5 LBR CD59 IPO5 ITIH3 SCCPDH CD63 SEC13 FLNA SPCS2 COX5B NUDT5 ATP5ME ARPC1B TIMM50 RPS4Y1 NDUFA12 PGK1 DPP4 HSPE1 MAP1B ENDOD1 VARS1 SLC25A11 RPL37 APOM VDAC3 KLC1 NID1 SIGMAR1 SEPTIN9 DSC3 COL8A1 RPL28 OPCML DKC1 RPL15 EFEMP2 GSDME LAMP2 TMEM97 FBLL1 CAPZB VAT1 RPS6KA3 MAOA TUBB4B SLC25A12 COPG1 YWHAQ NDUFA11 HSPA4 CPNE1 LDHB UQCRQ HK1 JAM3 S100A10 MGST2 MOGS STXBP1 RPL13 BAIAP2 SLC25A6 ATP6V1B2 IMPDH2 RPL18A FNDC3B NEFL SEC24D DNAJC10 THBS1 SUCLG1 TAGLN3 REEP5 GALE EIF4G1 SLC44A2 HSPD1 COX15 OSTC LGALS3BP AP2S1 EIF3B AKR1A1 RAB1A STX4 TUBGCP3 PLEC BMP1 TUBA1B CMAS ATP6V1H ARL6IP5 DNAJB1 ATP1B1 HNRNPC CKMT1A PYGB SEC23A MRC2 MFGE8 SDHB MPC2 TGM2 PSMD13 EMC1 PTPRM FTH1 EMILIN1 ASNS SPTBN1 STAT3 VKORC1L1 CHCHD3 NCLN LTBP4 CCT3 SSR3 GSK3B SFXN1 LMNB1 CRELD1 TOLLIP CISD1 YIF1B CAND1 TUBB4A XPNPEP1 H6PD HSPB1 ECM1 GDI2 METTL17 ERMP1 KRT18 SRCIN1 NCAPG2 PRSS23 NDUFB5 MTX1 PSMD3 ADSS1 S100A11 PERP ALDH18A1 IMMT GOLT1B ACAA2 UQCRC2 GLIPR2 HSD17B3 RPL34 LMAN1 LAMA5

Column: mmc2.xlsx-Cardiac-Specific_Peptides-Gene_names
Genes (23): COL5A1 TNC POSTN COL1A2 COL1A1 COL5A2 COL18A1 COL4A5 COL12A1 COL21A1 COL6A3 COL4A2 BGN COL14A1 COL6A2 COL4A6 THBS1 COL10A1 DCN COL8A1 COL3A1 COL6A1 COL15A1
